Paper: PMC10197534
Source: Rummagene, which extracts columns of genes from supplementary tables. Genes are given as human symbols even where the study used another organism, and not in the table's order.

Column: nihpp-2023.05.05.539608v1.nxml--Gene
Caption: SYBR Green Supermix (1725272, Bio-Rad) using 250 nM of corresponding forward and reverse primers (**Table 1**)  Forward and reverse primers used for the RT-qPCR reactionsGAPDHACTA2COL1A1TGFB1LOXTIMP1CDH2MMP2IL6PDGFRB
Genes (10): GAPDH TIMP1 IL6 LOX CDH2 COL1A1 PDGFRB ACTA2 TGFB1 MMP2
